Source: Rummagene, which extracts columns of genes from supplementary tables. Genes are given as human symbols even where the study used another organism, and not in the table's order.

Genes (185): AAK1, ABLIM1, ACACA, ACACB, ACAT1, ACIN1, ACTA2, ACTB, ACTN1, ACTN2, ACTN3, ACTN4, AFDN, AHNAK, AKAP17A, ANXA2, AP3D1, BAG3, BCLAF1, CAMK2D, CAPZB, CD2AP, CFL1, CNN2, CNN3, COL5A1, COPA, COPB1, CORO1B, CORO1C, CRIP2, CRK, CRKL, CSNK1A1, CSRP3, CTNNA1, CTNNB1, CTTN, CTTNBP2NL, DDX1, DDX3X, DDX3Y, DHX9, DMD, DPYSL3, DPYSL4, ECHS1, EEF1G, EEF2, EPB41L3, EPS15L1, FARP1, FASN, FAU, FLNA, FLNC, FN1, FTSJ3, GCN1, GNL3, H1-0, H1-3, H1-5, H2AC7, H2BC18, H3C15, HBS1L, HNRNPK, HSP90AB1, HSPB1, IDH2, IGF2BP2, JUP, LDB3, LDHA, LDHB, LLPH, LMO7, LPP, LRPPRC, LYAR, MACROH2A1, MATR3, MCCC1, MDK, MLIP, MRPL35, MYBPC3, MYH6, MYH7, MYH9, MYL4, MYO1D, MYOZ2, MYPN, NEBL, NEXN, NOP16, NOP56, NOP58, PALLD, PALM2AKAP2, PARK7, PC, PCBP1, PCBP2, PCCA, PCCB, PDLIM1, PDLIM5, PEA15, PFKM, PFKP, PFN1, PKM, PKP2, PRKDC, PRUNE1, PXN, PYGB, RAI14, RAN, RARS1, RBM39, RPL11, RPL15, RPL17, RPL18, RPL19, RPL21, RPL23A, RPL24, RPL26, RPL27, RPL27A, RPL29, RPL31, RPL32, RPL34, RPL35, RPL36A, RPL4, RPL6, RPL7, RPL7A, RPL8, RPS2, RPS23, RPS26, RPS6, RPS7, RPS8, SERBP1, SFPQ, SHROOM2, SLC25A6, SORBS2, SPTAN1, SRPK2, SRRM2, SRSF1, SRSF11, SRSF5, SVIL, SYNPO2, SYNPO2L, TAGLN, TCAP, TCOF1, TIPRL, TJP1, TLN1, TLN2, TOP1, TPI1, TTN, TUBA1B, TUBB, TUBB6, UBR4, UGP2, USP15, XIRP1, XRN1, ZYX
Column: NIHMS1732334-supplement-2.xlsx-Raw_TMT_Experiment_1-Unnamed_2; NIHMS1732334-supplement-2.xlsx-Raw_TMT_Experiment_1_Peptides-Unnamed_2
Caption: non-BirA* iPSC-CM lysates to streptavidin immunoprecipitation followed by tandem mass tag (TMT) quantitative proteomics (**Table S1**)

Genes (387): AAK1, ABCF1, ABLIM1, ACACA, ACACB, ACIN1, ACTA2, ACTB, ACTN1, ACTN2, ACTN4, ADD1, ADPRHL1, AFDN, AHCY, AHNAK, AHNAK2, ALDOA, ALPK3, ANK2, ANK3, ANP32A, ANP32B, ANXA2, ANXA5, ANXA6, AP3D1, ARF3, ARFGAP2, ARGLU1, ARHGAP17, ARHGEF17, ARL6IP4, ATP1A1, ATP2A2, ATP5F1A, ATP5F1B, BAG3, BCLAF1, C10orf71, CALD1, CAMK2D, CAPZB, CCDC141, CCT5, CCT6A, CCT8, CD2AP, CDSN, CFL1, CIAPIN1, CKAP5, CKM, CLCNKA, CLINT1, CLTC, CNOT12, CNP, CORO1B, CPS1, CRIP2, CRK, CRKL, CRYAB, CSDE1, CSRP3, CSTPP1, CTNNA1, CTNNA3, CTTN, CTTNBP2, CTTNBP2NL, CYB5R3, DBN1, DDX46, DHX9, DLG1, DMD, DPYSL3, DPYSL4, DST, DVL2, DVL3, DYNC1H1, EBNA1BP2, EEF1A2, EEF2, EIF4A1, EIF4ENIF1, EIF4G1, EIF4G2, EIF4G3, EIF5, ELP4, ENAH, ENO1, EPB41L3, EPS15L1, ERC1, EZR, FASN, FAU, FBXO30, FERMT2, FHL2, FILIP1, FLNA, FLNC, FTSJ3, GAB1, GAPDH, GFAP, GNL3, H1-0, H1-2, H1-4, H1-5, H2AC7, H2BC18, H3-3A, H4C1, HADHA, HBD, HDLBP, HK1, HNRNPA1, HNRNPA2B1, HSP90AA1, HSP90AB1, HSP90B1, HSPA1A, HSPA5, HSPA8, HSPB1, IDH1, IDH2, INPPL1, ITSN1, KANK2, KIAA1217, KIAA1671, LARP1, LDB3, LDHA, LDHB, LMO7, LMOD1, LPP, LUC7L3, LUZP1, LYAR, LYPLA2, MACF1, MACROH2A1, MACROH2A2, MAGED2, MAP1B, MAP4, MAPRE2, MCCC1, MDH1, MDK, MLIP, MRE11, MRPL34, MRPL35, MRTFB, MTMR6, MYBPC3, MYH10, MYH6, MYH7, MYL3, MYL4, MYL7, MYO18A, MYOZ2, MYPN, N4BP1, NACA, NAV1, NEB, NEBL, NES, NEXN, NHSL1, NKTR, NNT, NOP16, NOP56, NOP58, NOXA1, NPEPPS, NUCKS1, NUCLEOLIN, NUP214, OBSCN, PALLD, PALM2AKAP2, PC, PCBP1, PCCA, PCCB, PDLIM1, PDLIM5, PEAK1, PFKM, PFKP, PFN1, PGAM1, PGD, PGK1, PGM1, PHLDB1, PICALM, PKM, PKP2, PLP1, PNN, PPIA, PPIG, PPP1CA, PPP1R12A, PPP1R13B, PPP1R9B, PRDX1, PRDX2, PRKAR2A, PRMT1, PROB1, PRP4K, PRSS3, PXN, PYGB, PYGM, RAI14, RAN, RARS1, RBBP6, RBM39, RCSD1, RDX, RNH1, RNPS1, RPL10, RPL13, RPL13A, RPL14, RPL17, RPL18, RPL18A, RPL19, RPL21, RPL22, RPL23, RPL23A, RPL24, RPL26, RPL27, RPL27A, RPL28, RPL29, RPL3, RPL32, RPL34, RPL35, RPL35A, RPL36, RPL36A, RPL36AL, RPL37A, RPL4, RPL6, RPL7, RPL7A, RPL8, RPS11, RPS14, RPS20, RPS23, RPS26, RPS27A, RPS3, RPS6, RPS7, RPS8, RRP1B, RSRC1, RTN4, RUVBL1, SCYL2, SET, SH3D19, SHROOM2, SHROOM3, SLC25A3, SLC25A4, SLC25A6, SLC8A1, SLK, SMG7, SMTN, SMTNL2, SMYD1, SNAP29, SND1, SNRPD1, SON, SORBS1, SORBS2, SPEG, SPHKAP, SPTAN1, SPTBN1, SRRM1, SRRM2, SRSF1, SRSF2, SRSF3, SRSF5, SRSF6, SRSF7, STAT3, STK38, SUB1, SUCLA2, SUCLG1, SURF6, SVIL, SYNPO, SYNPO2, SYNPO2L, SYNRG, TACC2, TANC1, TANC2, TAOK1, TCAP, TCOF1, TCP1, THRAP3, TIPRL, TJP1, TJP2, TLN1, TLN2, TMA16, TNNI1, TNRC6B, TOP1, TPM1, TTC28, TTF1, TTN, TUBA1B, TUBA4A, TUBB, TUBB4B, TUBB6, TUFM, TXN, U2SURP, UBA1, UBAP2L, UGP2, UNC45B, USP15, UTRN, VCL, VCP, VCPIP1, VDAC2, VIM, WIPF2, WIPI1, WIPI2, XIRP1, XIRP2, XRN1, YLPM1, YWHAE, YWHAG, YWHAQ, YWHAZ, ZCCHC17, ZRANB2, ZYX
Column: NIHMS1732334-supplement-2.xlsx-Raw_TMT_Experiment_2-Unnamed_2; NIHMS1732334-supplement-2.xlsx-Raw_TMT_Experiment_2_Peptides-Unnamed_2
Caption: non-BirA* iPSC-CM lysates to streptavidin immunoprecipitation followed by tandem mass tag (TMT) quantitative proteomics (**Table S1**)

Genes (245): AAK1, ABCF1, ABLIM1, ACIN1, ACTA2, ACTB, ACTN2, ACTN3, ACTN4, ADPRHL1, AHCY, ALPK3, ANK2, ANK3, ANXA6, ARF3, ARFGAP2, ARHGEF17, ATP1A1, ATP5F1A, BAG3, C10orf71, CALD1, CAPZB, CCDC141, CCT5, CCT6A, CCT8, CD2AP, CFL1, CIAPIN1, CKM, CLCNKA, CLTC, CNN2, CNN3, CNOT12, COPB1, CORO1B, CRIP2, CRK, CRKL, CRYAB, CSNK1A1, CSRP3, CTNNA1, CTNNA3, CTNNB1, CTTN, CTTNBP2, CTTNBP2NL, DDX3X, DDX3Y, DDX46, DHX9, DMD, DPYSL4, DST, DVL3, DYNC1H1, EEF1A2, EEF2, EIF4A1, EIF4G2, EIF5, ENAH, ENO1, EPB41L3, ERC1, EZR, FASN, FBXO30, FHL2, FILIP1, FLNC, FTSJ3, GCN1, HADHA, HBS1L, HDLBP, HNRNPA2B1, HSP90AB1, HSP90B1, HSPA1A, HSPA5, HSPA8, HSPB1, IDH1, IDH2, IGF2BP2, INPPL1, ITSN1, KANK2, KIAA1217, KIAA1671, LARP1, LDB3, LDHB, LMO7, LMOD1, LPP, LUC7L3, LUZP1, LYPLA2, MACF1, MACROH2A2, MAGED2, MAP1B, MAP4, MAPRE2, MLIP, MRE11, MRTFB, MTMR6, MYBPC3, MYH6, MYH7, MYH9, MYL3, MYL4, MYL7, MYO18A, MYO1D, MYOZ2, MYPN, N4BP1, NACA, NAV1, NEB, NEBL, NES, NEXN, NHSL1, NNT, NOP16, NOP56, NOP58, NPEPPS, OBSCN, PALLD, PARK7, PCBP1, PDLIM1, PDLIM5, PEA15, PEAK1, PFKP, PFN1, PGAM1, PGD, PGK1, PHLDB1, PICALM, PKM, PKP2, PPIA, PPP1R12A, PPP1R13B, PPP1R9B, PRKAR2A, PRMT1, PROB1, PRP4K, PRUNE1, PYGB, PYGM, RAN, RARS1, RCSD1, RNH1, RPL14, RPL23, RPL35A, RPL6, RPL7A, RPS11, RPS14, RPS27A, RRP1B, RTN4, RUVBL1, SCYL2, SERBP1, SH3D19, SHROOM2, SHROOM3, SLC25A3, SLC25A4, SLC25A6, SLC8A1, SLK, SMTN, SMTNL2, SMYD1, SNAP29, SND1, SORBS1, SPEG, SPTBN1, SRSF1, STAT3, STK38, SUCLA2, SUCLG1, SURF6, SVIL, SYNPO, SYNPO2, SYNRG, TACC2, TAGLN, TANC1, TAOK1, TCAP, TCP1, TIPRL, TJP1, TLN1, TLN2, TNNI1, TNRC6B, TTC28, TUBA1B, TUBB, TUBB4B, TUBB6, TUFM, UBA1, UGP2, UNC45B, USP15, VCL, VCP, VCPIP1, VIM, WIPF2, WIPI1, WIPI2, XIRP1, XIRP2, XRN1, YWHAE, YWHAG, YWHAQ, ZYX
Column: NIHMS1732334-supplement-2.xlsx-Significant_protein_hits-Unnamed_0
Caption: non-BirA* iPSC-CM lysates to streptavidin immunoprecipitation followed by tandem mass tag (TMT) quantitative proteomics (**Table S1**)

Genes (299): AAK1, ABCF1, ABLIM1, ACIN1, ACTA2, ACTB, ACTN1, ACTN2, ACTN3, ACTN4, ADD1, ADPRHL1, AFDN, AHCY, ALPK3, ANK2, ANK3, ANXA2, ANXA6, ARF3, ARFGAP2, ARHGEF17, ATP1A1, ATP2A2, ATP5F1A, BAG3, C10orf71, CALD1, CAMK2D, CAPZB, CCDC141, CCT5, CCT6A, CCT8, CD2AP, CFL1, CIAPIN1, CKAP5, CKM, CLCNKA, CLINT1, CLTC, CNN2, CNN3, CNOT12, COPB1, CORO1B, CORO1C, CRIP2, CRK, CRKL, CRYAB, CSDE1, CSNK1A1, CSRP3, CSTPP1, CTNNA1, CTNNA3, CTNNB1, CTTN, CTTNBP2, CTTNBP2NL, CYB5R3, DBN1, DDX3X, DDX3Y, DDX46, DHX9, DLG1, DMD, DPYSL3, DPYSL4, DST, DVL3, DYNC1H1, EEF1A2, EEF2, EIF4A1, EIF4ENIF1, EIF4G1, EIF4G2, EIF4G3, EIF5, ELP4, ENAH, ENO1, EPB41L3, EPS15L1, ERC1, EZR, FASN, FBXO30, FERMT2, FHL2, FILIP1, FLNC, FN1, FTSJ3, GAB1, GCN1, HADHA, HBS1L, HDLBP, HK1, HNRNPA2B1, HNRNPK, HSP90AA1, HSP90AB1, HSP90B1, HSPA1A, HSPA5, HSPA8, HSPB1, IDH1, IDH2, IGF2BP2, INPPL1, ITSN1, KANK2, KIAA1217, KIAA1671, LARP1, LBHD1, LDB3, LDHA, LDHB, LMO7, LMOD1, LPP, LUC7L3, LUZP1, LYPLA2, MACF1, MACROH2A2, MAGED2, MAP1B, MAP4, MAPRE2, MLIP, MRE11, MRTFB, MTMR6, MYBPC3, MYH10, MYH6, MYH7, MYH9, MYL3, MYL4, MYL7, MYO18A, MYO1D, MYOZ2, MYPN, N4BP1, NACA, NAV1, NEB, NEBL, NES, NEXN, NHSL1, NNT, NOP16, NOP56, NOP58, NOXA1, NPEPPS, NUP214, OBSCN, PALLD, PALM2AKAP2, PARK7, PCBP1, PCBP2, PDLIM1, PDLIM5, PEA15, PEAK1, PFKM, PFKP, PFN1, PGAM1, PGD, PGK1, PGM1, PHLDB1, PICALM, PKM, PKP2, PPIA, PPP1CA, PPP1R12A, PPP1R13B, PPP1R9B, PRKAR2A, PRMT1, PROB1, PRP4K, PRUNE1, PXN, PYGB, PYGM, RAI14, RAN, RARS1, RCSD1, RDX, RNH1, RPL14, RPL17, RPL23, RPL35A, RPL6, RPL7A, RPS11, RPS14, RPS20, RPS27A, RPS3, RRP1B, RTN4, RUVBL1, SCYL2, SERBP1, SH3D19, SHROOM2, SHROOM3, SLC25A3, SLC25A4, SLC25A6, SLC8A1, SLK, SMG7, SMTN, SMTNL2, SMYD1, SNAP29, SND1, SORBS1, SORBS2, SPEG, SPTAN1, SPTBN1, SRSF1, STAT3, STK38, SUCLA2, SUCLG1, SURF6, SVIL, SYNPO, SYNPO2, SYNPO2L, SYNRG, TACC2, TAGLN, TANC1, TANC2, TAOK1, TCAP, TCP1, TIPRL, TJP1, TJP2, TLN1, TLN2, TNNI1, TNRC6B, TPM1, TTC28, TTN, TUBA1B, TUBB, TUBB4B, TUBB6, TUFM, UBA1, UBAP2L, UBR4, UGP2, UNC45B, USP15, UTRN, VCL, VCP, VCPIP1, VDAC2, VIM, WIPF2, WIPI1, WIPI2, XIRP1, XIRP2, XRN1, YWHAE, YWHAG, YWHAQ, ZYX
Column: NIHMS1732334-supplement-2.xlsx-GO_terms-Unnamed_1
Caption: non-BirA* iPSC-CM lysates to streptavidin immunoprecipitation followed by tandem mass tag (TMT) quantitative proteomics (**Table S1**)

Genes (229): AAK1, ABCF1, ABLIM1, ACTA2, ACTB, ACTN2, ACTN4, ADPRHL1, AHCY, ALPK3, ANK2, ANK3, ANXA2, ANXA6, ARF3, ARFGAP2, ARHGEF17, ATP1A1, ATP5F1A, BAG3, C10orf71, CALD1, CAPZB, CCDC141, CCT5, CCT6A, CCT8, CD2AP, CFL1, CIAPIN1, CKM, CLCNKA, CLTC, CNOT12, CORO1B, CRIP2, CRK, CRKL, CRYAB, CSRP3, CTNNA1, CTNNA3, CTTN, CTTNBP2, CTTNBP2NL, DDX46, DHX9, DMD, DPYSL4, DST, DVL3, DYNC1H1, EEF1A2, EEF2, EIF4A1, EIF4G2, EIF5, ENAH, ENO1, EPB41L3, ERC1, EZR, FASN, FBXO30, FHL2, FILIP1, FLNC, HADHA, HDLBP, HK1, HNRNPA2B1, HSP90AB1, HSP90B1, HSPA1A, HSPA5, HSPA8, HSPB1, IDH1, IDH2, INPPL1, ITSN1, KANK2, KIAA1217, KIAA1671, LARP1, LDB3, LDHB, LMO7, LMOD1, LPP, LUC7L3, LUZP1, LYPLA2, MACF1, MACROH2A2, MAGED2, MAP1B, MAP4, MAPRE2, MLIP, MRE11, MRTFB, MTMR6, MYBPC3, MYH6, MYH7, MYL3, MYL4, MYL7, MYO18A, MYOZ2, MYPN, N4BP1, NACA, NAV1, NEB, NEBL, NES, NEXN, NHSL1, NNT, NOP16, NOP56, NOP58, NPEPPS, OBSCN, PALLD, PCBP1, PDLIM1, PDLIM5, PEAK1, PFKP, PFN1, PGAM1, PGD, PGK1, PHLDB1, PICALM, PKM, PKP2, PPIA, PPP1R12A, PPP1R13B, PPP1R9B, PRKAR2A, PRMT1, PROB1, PRP4K, PYGB, PYGM, RAN, RARS1, RCSD1, RNH1, RPL14, RPL23, RPL35A, RPL6, RPL7A, RPS11, RPS14, RPS27A, RRP1B, RTN4, RUVBL1, SCYL2, SH3D19, SHROOM2, SHROOM3, SLC25A3, SLC25A4, SLC25A6, SLC8A1, SLK, SMTN, SMTNL2, SMYD1, SNAP29, SND1, SORBS1, SORBS2, SPEG, SPTBN1, SRSF1, STAT3, STK38, SUCLA2, SUCLG1, SURF6, SVIL, SYNPO, SYNPO2, SYNRG, TACC2, TANC1, TAOK1, TCAP, TCP1, TIPRL, TJP1, TLN1, TLN2, TNNI1, TNRC6B, TTC28, TUBA1B, TUBB, TUBB4B, TUBB6, TUFM, UBA1, UGP2, UNC45B, USP15, VCL, VCP, VCPIP1, VDAC2, VIM, WIPF2, WIPI1, WIPI2, XIRP1, XIRP2, XRN1, YWHAE, YWHAG, YWHAQ, ZYX
Column: NIHMS1732334-supplement-2.xlsx-Enriched_with_Actinin-BirA-Unnamed_0
Caption: non-BirA* iPSC-CM lysates to streptavidin immunoprecipitation followed by tandem mass tag (TMT) quantitative proteomics (**Table S1**)

Genes (24): ACTB, ARF3, CFL1, CYB5R3, EIF4A1, ENO1, LDHA, LUC7L3, MYL4, MYL7, NOP58, PGK1, PPIA, PRP4K, RPL17, RPL6, RPL7A, RRP1B, SRSF1, SURF6, TAOK1, VCP, YWHAE, YWHAG
Column: NIHMS1732334-supplement-2.xlsx-Z-disk_only-Unnamed_0; NIHMS1732334-supplement-2.xlsx-Z-disk_GO_terms-Unnamed_1
Caption: non-BirA* iPSC-CM lysates to streptavidin immunoprecipitation followed by tandem mass tag (TMT) quantitative proteomics (**Table S1**)

Genes (34): ACTA2, ACTN4, CALD1, CRYAB, CSRP3, CTNNA1, CTTN, CTTNBP2, CTTNBP2NL, FLNC, HSPB1, LDB3, LPP, MYBPC3, MYH7, MYL3, MYL7, MYOZ2, MYPN, NEB, NEBL, NEXN, PALLD, PDLIM1, PDLIM5, SCYL2, SORBS1, SVIL, SYNPO, TCAP, TNNI1, WIPF2, XIRP1, ZYX
Column: NIHMS1732334-supplement-2.xlsx-Enriched_sarcomere_assembly-Unnamed_0
Caption: non-BirA* iPSC-CM lysates to streptavidin immunoprecipitation followed by tandem mass tag (TMT) quantitative proteomics (**Table S1**)

Genes (41): ACTA2, ACTN1, ACTN4, AFDN, CALD1, CRYAB, CSRP3, CTNNA1, CTTN, CTTNBP2, CTTNBP2NL, FLNC, HSPB1, LDB3, LPP, MYBPC3, MYH7, MYL3, MYL7, MYOZ2, MYPN, NEB, NEBL, NEXN, PALLD, PDLIM1, PDLIM5, PXN, SCYL2, SORBS1, SORBS2, SVIL, SYNPO, SYNPO2L, TCAP, TNNI1, TPM1, TTN, WIPF2, XIRP1, ZYX
Column: NIHMS1732334-supplement-2.xlsx-Sarcomere_assembly_GO_terms-Unnamed_1
Caption: non-BirA* iPSC-CM lysates to streptavidin immunoprecipitation followed by tandem mass tag (TMT) quantitative proteomics (**Table S1**)

Genes (879): AAMDC, ABCC10, ABHD12, ABHD14A, ACER3, ACP1, ACYP2, ADM, ADPRS, ADRB2, AGPAT2, AHCY, AJUBA, AKIRIN1, AKR1A1, ALDH16A1, ALG14, ALG3, ALG8, ALKBH1, ALKBH7, ANAPC11, ANAPC13, ANAPC16, AP1S2, AP2S1, AP3S1, AP3S2, AP5B1, AP5S1, APH1A, APH1B, APOBEC2, APOBEC3C, APOO, AQP11, AQP8, ARF1, ARF3, ARF4, ARF5, ARFRP1, ARL4D, ARL6IP1, ARLN, ARPC4, ARV1, ASB11, ASF1B, ASPG, ATP5F1E, ATP5MC1, ATP5MC2, ATP5MC3, ATP5MG, ATP5MJ, ATP5MK, ATP5PF, ATP5PO, ATP6AP2, ATP6V0B, ATP6V0E1, ATP6V0E2, ATRAID, B2M, B3GALT6, B3GAT3, B4GALT3, B9D1, BAD, BAK1, BANF1, BBC3, BBIP1, BCAS4, BET1, BET1L, BIK, BLCAP, BLOC1S2, BORCS7, BPHL, BRI3, BRK1, BTG2, C11orf21, C11orf68, C12orf57, C12orf76, C14orf119, C15orf40, C19orf25, C1orf122, C1orf53, CAMTA1, CAPN15, CAPNS1, CARD19, CAV2, CAVIN3, CBY1, CCDC28A, CCDC71, CCDC71L, CCDC85B, CCNB1IP1, CCND3, CCNG1, CCNQ, CCS, CD320, CD47, CD59, CD63, CDC26, CDK2AP1, CDKN1A, CDPF1, CENPM, CERS4, CERS5, CFAP68, CFL2, CHCHD1, CHCHD5, CHPT1, CHST2, CHTF8, CIAO2A, CIAO2B, CIRBP, CKS1B, CLDND1, CLN3, CMC2, CMTM7, CNEP1R1, CNIH1, COA1, COA3, COL19A1, COMMD1, COMMD3, COMMD4, COMMD5, COMMD6, COMMD7, COMTD1, COPRS, COPS8, COPS9, COPZ1, COPZ2, COQ10A, COQ10B, COX14, COX18, COX4I1, COX5A, COX5B, COX6A1, COX6C, COX7A1, COX7A2, COX7A2L, COX7C, COX8A, COXFA4, CRADD, CREB3, CREG1, CRELD1, CRIPT, CRLS1, CRYZ, CSRP3, CST3, CTF1, CTNNBIP1, CTSC, CTU2, CYB5B, DAD1, DCTPP1, DCXR, DDOST, DEDD2, DERL2, DESI1, DGAT2, DGUOK, DMAC1, DNAJB9, DNAJC19, DNAJC30, DNPH1, DOHH, DOLK, DORIP1, DPH3, DPM3, DRAM2, DTD2, DTYMK, DUSP12, DUSP23, DYNC2I2, DYNLL1, EBPL, ECE2, ECHDC1, EDA2R, EED, EEIG1, EFEMP2, EI24, EIF1B, EIF3F, EIF6, ELAC1, ELK1, ELOB, ELOC, ELOVL1, ELP5, ELP6, EMC4, EMC7, EMD, EMP3, ENDOG, ENTPD6, ERG28, ERH, ESD, ESRRA, ETHE1, EXOSC1, EXOSC4, F11R, FADS3, FAM174A, FAM229B, FAM78A, FANCF, FASTK, FBXL15, FBXO22, FBXO44, FBXW4, FCGRT, FHL2, FIGNL2, FKBP1A, FKBP2, FRAT1, FRAT2, FTL, FUCA1, FZD8, GABARAPL2, GAL3ST3, GAMT, GCAT, GEMIN7, GLRX, GLRX2, GLRX3, GLRX5, GLUL, GNG5, GPAA1, GPX1, GPX3, GPX4, GSTA4, GSTP1, GSTZ1, GTF2B, GTF2H5, GYG1, H2AZ1, H3-3A, H3-3B, HACD1, HDAC3, HGH1, HHATL, HIGD1A, HIGD2A, HIKESHI, HINT1, HMGCL, HSBP1, HSPE1, HYAL2, IAH1, ID3, IDS, IER3IP1, IFI6, IFT25, IGFBP4, IMMP1L, IMP3, INTS5, IP6K3, ISCA1, ISCA2, ISG15, ISOC1, ISOC2, ITGAE, ITPA, JAGN1, JKAMP, JOSD2, JTB, KAZALD1, KCNJ4, KCTD17, KDELR2, KDSR, KGD4, KIAA2013, KLHDC3, KLHDC7A, KLHDC8B, KRABD5, KRT10, LAGE3, LAMTOR1, LAMTOR3, LAMTOR4, LAMTOR5, LEPROTL1, LETMD1, LITAF, LMBR1L, LRR1, LRRC20, LRRC28, LSM10, LSM12, LSMEM2, LTAP1, LURAP1, LYNX1, LYPLA1, LYPLAL1, LYRM4, MAFK, MALSU1, MARS2, MCEE, MCRIP2, MCTS1, MED28, MED29, MED30, MED9, METRN, METRNL, METTL23, METTL5, METTL9, MGAT1, MGMT, MGST2, MGST3, MICOS10, MICOS13, MIEF2, MIEN1, MIMS2, MMADHC, MOB1A, MOB1B, MOB2, MOB3C, MOCS2, MOGS, MON1A, MPC1, MPC2, MPDU1, MPG, MPLKIP, MPV17, MPV17L2, MRPL10, MRPL14, MRPL22, MRPL27, MRPL34, MRPL36, MRPL41, MRPL42, MRPL49, MRPL50, MRPL51, MRPL57, MRPS12, MRPS14, MRPS16, MRPS17, MRPS18C, MSRB1, MSRB2, MT1E, MTCH2, MTLN, MXD4, MYDGF, MYL12B, MZT2B, NAA20, NAGPA, NAIF1, NAT14, NAXE, NBDY, NDUFA1, NDUFA11, NDUFA5, NDUFA6, NDUFA7, NDUFA8, NDUFAB1, NDUFAF4, NDUFAF8, NDUFB1, NDUFB3, NDUFB5, NDUFB6, NDUFB9, NDUFC1, NDUFC2, NDUFS3, NDUFS6, NDUFS8, NECAB3, NECAP1, NICN1, NIPSNAP3A, NIT2, NLRP1, NME1, NME3, NME6, NPC2, NPM3, NTAQ1, NUBP2, NUDT16L1, NUDT22, NUTF2, NXT1, OAZ1, OPCML, ORAI3, ORMDL1, ORMDL3, OST4, OSTC, PAOX, PCBD1, PCDHA7, PCDHGA6, PCTP, PDCD2, PDCD6, PDZD11, PEF1, PEMT, PET100, PEX11B, PFN2, PGAM5, PGAP2, PGAP3, PGAP4, PGPEP1, PHAF1, PHF5A, PHLDA3, PHYHIPL, PIGF, PIGH, PIGP, PIGV, PIM3, PIN4, PINK1, PIP4P1, PKDCC, PLCXD3, PLEKHO2, PLGRKT, PLPP1, PLPP7, PMP22, PNMT, POLE4, POLR2G, POLR2K, POLR2L, POMP, POP5, PPA1, PPA2, PPIA, PPIC, PPIL1, PPIL3, PPP6C, PRADC1, PRDX3, PRDX4, PRDX5, PRDX6, PRKAG2, PRKRA, PRSS35, PRXL2C, PSENEN, PSKH1, PSMA1, PSMA2, PSMA5, PSMB1, PSMB2, PSMB4, PSMB6, PSMG1, PSMG2, PSMG3, PTGES3L, PTRHD1, PTS, PXDC1, PXMP4, QDPR, R3HDM4, RAB11A, RAB28, RAB2B, RAB34, RAB40C, RAB5IF, RAB9A, RABAC1, RABIF, RBIS, RBX1, RCE1, RER1, RETREG2, RFFL, RHBDF1, RIDA, RNASEH2C, RNF114, RNF139, RNF7, ROMO1, RPA3, RPL10, RPL13, RPL15, RPL18, RPL18A, RPL21, RPL22L1, RPL23, RPL26, RPL27, RPL27A, RPL30, RPL34, RPL35A, RPL36, RPL37, RPL37A, RPL39, RPL39L, RPL8, RPL9, RPLP0, RPLP1, RPP25L, RPS12, RPS13, RPS14, RPS15A, RPS16, RPS19, RPS2, RPS20, RPS21, RPS23, RPS27A, RPS27L, RPS28, RPS29, RPS3, RPS3A, RPS5, RPS7, RPSA, RRM2B, RSPO3, S100A4, SAC3D1, SAR1A, SCAMP5, SCAND1, SCN1B, SCO2, SDC4, SDF2, SDF2L1, SDHAF1, SDHAF4, SDHC, SDHD, SDSL, SEC11A, SEC11C, SEC14L5, SEC61A2, SEC61B, SEC61G, SELENOH, SELENOK, SELENOM, SELENOP, SELENOT, SELENOW, SEPHS2, SERPINI1, SERTAD1, SERTAD3, SESN2, SETD9, SF3B5, SFT2D1, SIAH1, SIAH2, SIGMAR1, SIRT4, SIVA1, SKIC8, SLC25A11, SLC25A20, SLC25A3, SLC25A33, SLC25A5, SLC27A5, SLC29A1, SLC2A4, SLC2A8, SLC33A2, SLC35A5, SLC35B1, SLC35B2, SLC35D2, SLC35H1, SLC39A1, SLC48A1, SLC52A2, SLC61A1, SLC66A2, SLCO3A1, SMARCD2, SMIM19, SMIM20, SMIM26, SMIM3, SMIM30, SMIM7, SMO, SMPDL3A, SMUG1, SNAPIN, SNN, SNRPB, SNRPE, SNRPF, SNRPG, SNTA1, SNU13, SNX11, SNX12, SNX17, SNX3, SOCS3, SPCS2, SPG21, SPRYD4, SPTSSA, SRD5A3, SRP9, SRPRB, SS18L2, SSBP1, SSBP4, SSC4D, SSR2, SSR4, ST3GAL4, ST6GALNAC6, STK16, STMP1, STOML2, STX10, SUMF2, SUPT4H1, SYNGR2, SYPL1, SYS1, TAF10, TANGO2, TAX1BP3, TBC1D20, TBPL1, TCAP, TCTA, TCTN3, TEX261, TEX264, TGIF1, THAP11, THEM6, THOC6, TIMCC, TIMM10, TIMM10B, TIMM13, TIMM17A, TIMM17B, TIMM8A, TIMM8B, TINAGL1, TINCR, TLCD3A, TM2D1, TM2D2, TM2D3, TMBIM6, TMCO6, TMED1, TMED4, TMED7, TMEM101, TMEM106C, TMEM109, TMEM116, TMEM126A, TMEM126B, TMEM127, TMEM128, TMEM134, TMEM141, TMEM147, TMEM14A, TMEM14B, TMEM14C, TMEM150A, TMEM160, TMEM167A, TMEM177, TMEM178A, TMEM186, TMEM208, TMEM216, TMEM219, TMEM223, TMEM230, TMEM242, TMEM250, TMEM256, TMEM258, TMEM33, TMEM35A, TMEM37, TMEM41A, TMEM47, TMEM50A, TMEM59, TMEM60, TMEM64, TMEM69, TMEM80, TMEM86A, TMEM9, TMEM9B, TNFRSF12A, TOLLIP, TOMM22, TOMM7, TP53I13, TPD52L2, TPGS1, TPRA1, TPRG1L, TPT1, TRABD, TRADD, TRAPPC3, TRAPPC6A, TRIAP1, TRMT112, TRMT61A, TRNP1, TSEN15, TSPAN14, TSPAN3, TSPAN31, TSPAN32, TSPAN4, TSPAN6, TSPO, TST, TSTD1, TUBE1, TVP23B, TWSG1, TXN, TXNDC15, TXNDC17, TXNIP, UBE2A, UBE2B, UBE2E1, UBE2E3, UBE2F, UBE2N, UBE2W, UBL5, UFM1, UNC50, UQCC4, UQCC5, UQCC6, UQCR10, UQCR11, UQCRFS1, UQCRH, UQCRHL, URM1, UROS, UXT, VDAC2, VDAC3, VKORC1, VMA21, VPS29, WDR83OS, WTIP, XBP1, XKR8, XTBD1, YIPF2, YIPF4, YPEL5, ZBED3, ZBTB42, ZDHHC12, ZDHHC16, ZDHHC21, ZDHHC24, ZDHHC4, ZFAND6, ZFYVE21, ZNF524, ZNF581, ZNF714, ZNF784
Column: NIHMS1732334-supplement-3.xls-GO_terms_Enriched-Unnamed_1
Caption: (Figure 2B), and differential expression analysis identified 945 transcripts bound to biotinylated RNA-binding proteins (**Table S2**)

Genes (1075): ABCF2, ABRAXAS2, ABT1, ACAT1, ACBD3, ACBD6, ACIN1, ACTA1, ACTN1, AEBP1, AFAP1L2, AFDN, AFF1, AFF3, AHNAK2, AIMP1, AKAP12, AKAP8, AKAP8L, AKIRIN2, ALG13, ALKBH3, ALPK2, ANAPC15, ANKLE2, ANKRD11, ANKZF1, ANO4, ANP32B, ANXA11, AP1B1, AP3D1, APEX1, APLP2, APOBEC3B, APP, ARCN1, ARGLU1, ARHGAP10, ARHGDIA, ARIH2, ASCC1, ASCC2, ASH1L, ASPH, ASXL1, ATAD2, ATAD3A, ATAD3B, ATF1, ATF3, ATG3, ATP5ME, ATP5PD, ATP6V1E1, ATXN2L, AURKA, BAG1, BAG3, BANP, BARD1, BASP1, BAZ1B, BAZ2A, BCCIP, BCL6, BCL9L, BCOR, BCORL1, BEND5, BEX4, BICD2, BIRC5, BLVRA, BMS1, BNIP3, BPTF, BRAP, BRD3, BRD4, BRD7, BRD8, BRD9, BRMS1, BTN2A1, BUB1, BUB1B, BUD31, C11orf58, C12orf43, C19orf53, C1orf105, C1orf35, C20orf96, C9orf78, CACTIN, CACYBP, CALCOCO2, CALR, CAMK1G, CAMSAP1, CAPRIN1, CAPRIN2, CARS1, CASC3, CAST, CASZ1, CC2D2A, CCDC12, CCDC124, CCDC137, CCDC149, CCDC174, CCDC28B, CCDC34, CCDC40, CCDC43, CCDC50, CCDC66, CCDC7, CCDC77, CCDC86, CCDC93, CCNB3, CCNH, CCT3, CCT5, CCZ1, CDC37, CDC42BPB, CDC45, CDC5L, CDC6, CDCA8, CDK11B, CDK5RAP2, CDT1, CDV3, CDYL, CECR2, CEL, CEP104, CEP112, CEP164, CEP55, CEP70, CEP85, CEP95, CETN3, CFAP298, CGNL1, CHAF1A, CHAF1B, CHCHD3, CHD1L, CHD3, CHD4, CHD6, CHD7, CHD8, CHERP, CHMP2A, CHMP2B, CHMP4B, CHMP4C, CHMP5, CHTOP, CIT, CIZ1, CKB, CKM, CLASRP, CLEC16A, CLNS1A, CLPTM1, CLTA, CMSS1, CMTM5, CNN1, CNN3, CNOT3, CNTNAP3, COA8, COBL, COL14A1, COL5A2, COL6A2, COLEC12, COPS6, CPSF6, CPXM2, CREBBP, CRNKL1, CRTC1, CRYAB, CSNK1E, CSNK2A2, CSPP1, CSTF3, CTCF, CTNNBL1, CTSF, CTTN, CTTNBP2, CUEDC2, CUX1, CWC15, CYTH3, DAB2IP, DBN1, DCAF13, DCAF4, DCTN1, DCTN2, DDA1, DDHD1, DDRGK1, DDX10, DDX11, DDX18, DDX19A, DDX19B, DDX23, DDX27, DDX39A, DDX41, DDX49, DDX54, DDX55, DENND1A, DHX37, DHX38, DHX8, DKC1, DLG3, DLGAP4, DMAP1, DNAJB1, DNAJC1, DNAJC11, DNAJC17, DNAJC18, DNAJC8, DNALI1, DNM1, DNM2, DNMT1, DNTTIP2, DOK3, DONSON, DOP1B, DOT1L, DPCD, DPF2, DRAP1, DRC4, DROSHA, DSCC1, DYNC1H1, DYNC1I1, DYNC1I2, DYNC2I1, DYNLRB1, DYSF, DZIP1L, E2F2, E2F8, EAPP, EBNA1BP2, ECD, EDF1, EEF1A2, EEF2, EFL1, EFTUD2, EHMT1, EIF2AK4, EIF2B4, EIF2S2, EIF3C, EIF3D, EIF3G, EIF4E2, EIF4ENIF1, EIF4G1, ELOA, EME1, ENOX2, EPB41L1, EPS15L1, EPSTI1, ERC1, ERC2, ERCC3, ERLEC1, ERLIN2, ESPL1, ETS2, EVI5L, EVL, EXOC4, EXOSC10, EXOSC9, EYA2, EZH1, EZH2, EZR, F10, FAF1, FAM114A1, FAM13A, FAM171A1, FAM177A1, FAM193A, FAM204A, FAM32A, FAM50A, FAM50B, FANCD2, FANCL, FBXO9, FBXW7, FEZ2, FIG4, FIP1L1, FKBP15, FKBP4, FNBP1, FOXM1, FSTL1, FTH1, FTSJ3, FXYD5, G3BP1, GADD45GIP1, GAP43, GATAD2A, GCNA, GDAP1, GEMIN6, GFPT2, GGA3, GLE1, GLI2, GLI3, GLO1, GMNN, GNAS, GNL2, GOLGA1, GOLGA3, GOLM1, GON4L, GPALPP1, GPATCH1, GPATCH11, GPATCH3, GPATCH8, GPKOW, GPS1, GREB1, GTF2E2, GTF2F1, GTF2IRD2B, GTF3C1, GTF3C3, GTSE1, H1-0, H1-10, H1-2, H1-3, H1-4, H1-5, H2AC11, H2AC12, H2AC13, H2AC14, H2AC16, H2AC20, H2AC21, H2AC4, H2AC7, H2AC8, H2AJ, H2BC11, H2BC12, H2BC13, H2BC14, H2BC15, H2BC17, H2BC18, H2BC21, H2BC26, H2BC5, H2BC9, H3C11, H3C12, H3C13, H3C7, HARS1, HASPIN, HAUS1, HAUS8, HAX1, HDAC2, HDDC2, HDGFL2, HDLBP, HECTD4, HEY1, HGS, HJURP, HLA-B, HMG20B, HMGB1, HMGB2, HMGN2, HMGXB4, HNRNPDL, HNRNPK, HNRNPM, HNRNPUL1, HOMER2, HP1BP3, HRC, HSP90AA1, HSP90AB1, HSP90B1, HSPA2, HSPA8, HTATSF1, HUWE1, ICA1, IFT38, IFT46, IFT57, IK, ILF3, IMMT, INCENP, ING1, ING2, ING5, INO80, INPP5J, IP6K2, IQGAP3, IRF2, IRX2, IWS1, JPH1, KANSL3, KARS1, KATNIP, KDM1B, KDM2B, KDM5B, KHDC4, KHSRP, KIAA1217, KIF13B, KIF18B, KIF1B, KIF20A, KIF24, KIF2C, KIF4A, KIF5A, KIN, KLC1, KLF4, KLHDC4, KMT2B, KMT5A, KNOP1, KNSTRN, KPNA2, KPNA6, KRI1, KRT18, KRT19, KRT8, LAMC2, LAP3, LARS1, LASP1, LDB3, LETM1, LIG1, LMNA, LMOD2, LONP1, LRPAP1, LRRC23, LRRC27, LRRC59, LRSAM1, LSG1, LSM3, LXN, LYN, LZIC, MACROH2A1, MACROH2A2, MAD1L1, MAGEL2, MAP1A, MAP4, MAP4K4, MAP7, MAP7D1, MAPK10, MAPK8IP1, MAPK8IP3, MAPKAPK2, MATN2, MCM10, MCM2, MCM3, MCM4, MCM5, MCM7, MECP2, MED19, MED25, MEF2D, MESD, METAP2, MFAP1, MICU1, MIER1, MINK1, MITD1, MKS1, MLXIP, MNAT1, MND1, MNT, MORC3, MORF4L1, MORF4L2, MPHOSPH6, MPRIP, MRPL21, MRPL46, MRPS15, MRPS34, MRPS5, MSL3, MSN, MTDH, MTERF4, MTIF3, MTOR, MTRFR, MTSS1, MTUS2, MXI1, MYBL2, MYC, MYCN, MYH10, MYH6, MYH7, MYH9, MYL1, MYL4, MYL9, MYO10, MYO18A, MYO18B, MYO5B, MYO9B, MYOF, MYOM2, MYZAP, NACA, NAP1L1, NAP1L3, NAP1L4, NAT10, NAV2, NBAS, NBPF1, NBPF12, NBPF15, NBPF26, NBPF8, NBPF9, NCAPD2, NCAPG, NCAPH, NCBP3, NCKIPSD, NCOA5, NCOR2, NDUFAF2, NDUFB10, NEDD8, NEFH, NEFL, NELL1, NF2, NFIC, NHSL1, NKAP, NMT1, NMT2, NOB1, NOL10, NOL12, NOL7, NOLC1, NOM1, NONO, NOP14, NOP2, NOP53, NOP56, NOSIP, NPM1, NPRL3, NR1H2, NRBP1, NRDC, NRDE2, NRP2, NSA2, NSD1, NSD2, NSMCE2, NSMCE4A, NUCB1, NUCKS1, NUCLEOLIN, NUDC, NUP205, NUSAP1, ODF2, OGA, ORC1, OTUD3, PA2G4, PACSIN1, PACSIN2, PACSIN3, PAF1, PAK1, PANX2, PARD3, PARP2, PAWR, PAXBP1, PBDC1, PCNP, PCNT, PCYOX1L, PDAP1, PDCD11, PDCD5, PDCL, PDCL3, PDE1A, PDIA3, PDIA4, PDZRN3, PEG10, PELP1, PES1, PFDN2, PFDN4, PHACTR3, PHACTR4, PHF12, PHF2, PHF20, PHF21A, PHF8, PHRF1, PHTF1, PIERCE2, PINX1, PITX2, PJA1, PKM, PKP4, PLCB2, PLCB3, PLK1, PLVAP, PMM2, PODXL, POLD3, POLE, POLE3, POLR1G, POLR2J, POLR3C, POLR3D, POLR3GL, POM121, POM121C, POP1, PPFIA1, PPFIBP2, PPL, PPM1G, PPP1R13B, PPP1R13L, PPP1R1A, PPP1R1B, PPP1R2, PPP1R21, PPP1R7, PPP2R5D, PPP5C, PPRC1, PRC1, PRCC, PRDM2, PRIMPOL, PRKACA, PRKCSH, PRKRIP1, PRPF3, PRPF38A, PRPF40A, PRPF40B, PRPF6, PRR12, PRRC2A, PSMA7, PSMC1, PSMC3, PSMD14, PSMD4, PSMD6, PSMD7, PSMD8, PSME1, PSME3IP1, PSPC1, PSPN, PSTPIP2, PTMA, PTMS, PTN, PTPN13, PTPN23, PTPRA, PUS7, PYGL, PYGM, PYM1, QKI, R3HDM2, RABGAP1, RABL6, RAD23A, RAD23B, RAD54L2, RALBP1, RALGAPA2, RALY, RANBP1, RANBP3, RARA, RASSF4, RBBP5, RBBP7, RBM19, RBM22, RBM23, RBM28, RBM33, RBM39, RBM42, RBM6, RBM8A, RBMX2, RELA, RERE, RFC5, RILPL1, RIN3, RNASEH2B, RNF10, RNF113A, RNF20, RNF214, RNF216, RNF34, RNF40, RNF8, RP9, RPF1, RPF2, RPL14, RPL19, RPL23A, RPL35, RPL4, RPL5, RPP38, RPS11, RPS24, RREB1, RRP12, RRP1B, RSBN1, RSL1D1, RSRC1, RTF1, RTF2, RUFY1, RUNX1T1, RUVBL1, RUVBL2, RWDD1, SAFB2, SALL1, SAMD1, SAP130, SAP18, SAP30BP, SART1, SART3, SCLT1, SCNM1, SCO1, SDAD1, SDC2, SELENOS, SERBP1, SET, SETD1A, SETDB1, SF1, SF3A1, SF3A2, SF3A3, SF3B2, SFPQ, SFSWAP, SGF29, SGIP1, SH3BGR, SH3KBP1, SH3PXD2B, SIK3, SIN3A, SIPA1L1, SIPA1L3, SLBP, SLC7A6OS, SLTM, SLU7, SLX4, SMAP2, SMARCA2, SMARCA4, SMARCC1, SMARCC2, SMC1A, SMNDC1, SMPX, SMS, SNAP29, SNAPC4, SNCAIP, SNRNP200, SNRNP25, SNRNP70, SNRPD1, SOBP, SOX3, SPAG5, SPAG7, SPATS2, SPATS2L, SPECC1, SPICE1, SPTAN1, SPTBN1, SPTLC2, SRGAP2, SRGAP3, SRP14, SRPK1, SRPK2, SRRM1, SRRM2, SRRM4, SRRT, SRSF10, SRSF11, SSRP1, ST13, STAMBP, STAR, STAU1, STIP1, STK10, STK26, STK39, STK4, STMN1, STMND1, STX1B, STX8, STXBP6, SUDS3, SUGP2, SUPT16H, SUPT5H, SUPT6H, SVIL, SYAP1, SYN1, SYT13, SYTL4, TACC1, TACC2, TACC3, TACO1, TAF1, TAF7, TBC1D14, TBCA, TBCE, TCEA3, TCEAL1, TCEAL9, TCF25, TCHP, TCOF1, TCP10L, TERF2IP, TES, TEX2, TFDP1, TFIP11, THOC5, TIAM2, TICRR, TIMELESS, TIMM44, TJAP1, TJP2, TKT, TLE2, TLE4, TLN2, TMEM237, TMOD1, TMX4, TNIK, TNIP1, TNNC1, TNNC2, TNNI2, TNNI3, TNNT1, TNNT2, TNNT3, TNS2, TOP1, TOR1AIP1, TPM1, TPM2, TPM3, TPM4, TPX2, TRAIP, TRANK1, TRDN, TRH, TRIM52, TRIM55, TRIO, TRIP10, TRIT1, TRMT6, TRRAP, TSPYL2, TTC1, TTC12, TTC31, TTF2, TTLL1, TUBB6, TUBG2, TUBGCP2, TUT7, TXLNA, TXLNB, TXLNG, UBAP2, UBAP2L, UBB, UBC, UBE2Q1, UBE2R2, UBE2T, UBN1, UBR4, UBTF, UBXN6, UFD1, UIMC1, URI1, USF2, USP11, USP4, USP42, UTP11, UTP14A, UTP25, UTP6, VPS28, VPS9D1, VRK1, VTI1A, WASHC2A, WASHC2C, WBP11, WBP2, WDR12, WDR3, WDR62, WDR70, WDR76, WHAMM, WIPF1, WWP2, XIRP1, XPA, XRCC1, XRCC5, XRCC6, XRN2, YBX1, YBX3, YEATS2, YJU2, YWHAG, YY1, ZBTB17, ZBTB20, ZC2HC1C, ZC3H18, ZC3H3, ZC3H8, ZC4H2, ZCCHC8, ZCRB1, ZFAT, ZFPM2, ZMAT2, ZNF142, ZNF207, ZNF236, ZNF335, ZNF462, ZNF512, ZNF532, ZNF649, ZNF717, ZNF777, ZNF827, ZPR1, ZRSR2, ZW10, ZWINT, ZYX
Column: NIHMS1732334-supplement-3.xls-GO_terms_Depleted-Unnamed_1
Caption: (Figure 2B), and differential expression analysis identified 945 transcripts bound to biotinylated RNA-binding proteins (**Table S2**)

Paper: PMC8447243
